Paper: PMC10657347
Source: Rummagene, which extracts columns of genes from supplementary tables. Genes are given as human symbols even where the study used another organism, and not in the table's order.

Column: 41467_2023_43439_MOESM4_ESM.xlsx-Figure5C-Unnamed_1
Caption: Source Data
Genes (9): ATP5MC1, ATP5MC3, COX7C, CYCS, NDUFA6, NDUFB9, SDHA, UQCRC1, ZHX2

Column: 41467_2023_43439_MOESM4_ESM.xlsx-FigureS5D-Unnamed_2
Caption: Source Data
Genes (10): ATP5MC1, ATP5MC3, ATP6V1H, COX7C, CYCS, NDUFA6, NDUFB9, SDHA, UQCRC1, ZHX2
